Paper: PMC9830223 (part 2 of 3)
Gene lists read by software from the paper's tables and supplementary files (Rummagene). Names were converted to human gene symbols, whatever the organism studied; row order is not kept.

Column: mmc7.xlsx-Sheet1-Unnamed_8
Caption: −0.9, and p < 0.05 were predicted, which contained 235 lncRNAs and 1,015 PCGs (**Table S6**)  Table S6. Target genes of DE lncRNAs and miRNAs, related to Figure 7
Genes (2089): AAGAB, ABCB10, ABCB9, ABCC5, ABHD12, ABHD17B, ABHD2, ABHD5, ABR, ABTB2, ACACA, ACAD11, ACAP2, ACBD5, ACER2, ACER3, ACIN1, ACLY, ACOT12, ACOT6, ACP2, ACSL3, ACSL4, ACSM5, ACSS2, ACVRL1, ADAM10, ADAM15, ADAMTS12, ADAMTS15, ADAMTS8, ADCY4, ADGRG3, ADH4, ADIPOQ, ADORA1, ADORA2B, ADSS2, ADTRP, AFAP1, AGAP1, AGBL4, AGO4, AGPAT5, AGT, AGXT, AHCYL1, AHCYL2, AIFM1, AIFM2, AIFM3, AIRIM, AJUBA, AKAP10, AKAP7, AKAP8, AKIRIN1, AKIRIN2, AKNA, AKR1E2, AKT3, ALAD, ALCAM, ALDH1A3, ALDH1L2, ALDH5A1, ALDH7A1, ALOX15, AMIGO2, AMMECR1L, AMPD3, ANAPC7, ANGPTL6, ANK1, ANKDD1B, ANKFY1, ANKHD1, ANKIB1, ANKRD13A, ANKRD13C, ANKRD33B, ANKRD42, ANKRD46, ANO6, ANTXR2, ANXA1, ANXA2, ANXA9, AOAH, AOC1, AOPEP, AP1AR, AP1G1, AP1S3, AP3B1, AP3M2, AP4B1, APC, API5, APLP2, APOA2, APOE, APPL2, APTX, AQP9, ARC, ARCN1, AREL1, ARFGEF1, ARFGEF2, ARHGAP1, ARHGAP18, ARHGAP28, ARHGDIA, ARHGEF18, ARHGEF38, ARID2, ARID3B, ARID3C, ARID5B, ARIH2, ARL10, ARL15, ARL4D, ARL5A, ARL6IP4, ARL6IP6, ARMCX5, ARMH3, ARPC4, ARPP21, ARRDC4, ARV1, ARX, ASAP1, ASB1, ASB13, ASB14, ASB6, ASB7, ASH2L, ASPH, ASPN, ASRGL1, ASXL1, ASXL2, ATAD1, ATAD2B, ATCAY, ATE1, ATF2, ATG14, ATG16L1, ATG7, ATL2, ATM, ATP10D, ATP11A, ATP11C, ATP13A3, ATP1A1, ATP1B4, ATP2A2, ATP2B1, ATP2C1, ATP4B, ATP5MC1, ATP5PF, ATP6V1A, ATP6V1F, ATP7A, ATP8B4, ATP9B, ATXN1L, ATXN7, ATXN7L1, AVL9, B3GNT2, B4GALT1, BACH1, BAG4, BAZ1A, BAZ2A, BAZ2B, BBX, BCAP29, BCAS3, BCAT1, BCDIN3D, BCL2L1, BCLAF1, BCO2, BCORL1, BDP1, BHLHE40, BICD1, BICD2, BICDL1, BIN3, BLNK, BLTP2, BLTP3B, BLVRA, BMPER, BMPR2, BMS1, BMX, BNIP2, BNIP3L, BORCS8, BPGM, BPNT2, BRAF, BRD10, BRD2, BRD3, BRD8, BRWD3, BSDC1, BST1, BTAF1, BTBD7, BTBD8, BTRC, BUD13, BUD23, C14orf39, C17orf75, C1QBP, C1QTNF1, C1orf21, C21orf91, C2CD2, C2CD3, C2orf68, C3orf52, C3orf80, C4BPA, C5AR1, C5AR2, C9orf43, C9orf72, CAB39, CACNA1F, CACNG1, CACUL1, CADM1, CALHM5, CAMK2D, CAMK2G, CAMSAP2, CAND1, CAPN3, CAPRIN1, CAPZA2, CASK, CASP1, CASP10, CAVIN2, CBARP, CBL, CBLB, CBR4, CBX6, CCDC117, CCDC122, CCDC14, CCDC180, CCDC43, CCDC47, CCDC50, CCDC60, CCDC69, CCDC71L, CCDC90B, CCDC93, CCK, CCN1, CCNC, CCND1, CCNF, CCNJL, CCNL1, CCNY, CCP110, CCPG1, CCSAP, CCSER1, CCSER2, CCT5, CD14, CD163, CD207, CD226, CD24, CD2AP, CD2BP2, CD3G, CD44, CD47, CD68, CD69, CD86, CDC42BPA, CDC42BPG, CDC42SE2, CDC50A, CDC7, CDCA5, CDCA7L, CDHR3, CDK12, CDK14, CDK17, CDK2, CDK6, CDK7, CDKAL1, CDKL1, CDKL3, CDKL5, CDKN2AIP, CDKN2C, CDR2, CDS1, CDS2, CDV3, CEBPA, CEBPG, CELSR1, CEMIP2, CENPF, CENPU, CEP112, CEP192, CEP83, CERS2, CERT1, CFAP20DC, CFAP36, CFAP68, CFL1, CFLAR, CFP, CGAS, CGGBP1, CHAD, CHD1, CHD3, CHD5, CHD6, CHFR, CHI3L2, CHIC1, CHIC2, CHMP4A, CHMP7, CHODL, CHRM4, CHRNB1, CHST11, CHST3, CITED2, CKM, CKMT2, CLASP1, CLASP2, CLCA4, CLCC1, CLCN5, CLEC7A, CLOCK, CLUH, CLVS1, CMKLR1, CMSS1, CMTM3, CMTM8, CMTR1, CNMD, CNOT11, CNOT6L, CNST, COG3, COL17A1, COL18A1, COL4A3, COL6A6, COLEC10, COMT, CORO2A, COX10, COX18, CPD, CPED1, CPNE1, CPSF6, CPSF7, CRACDL, CRACR2A, CRB2, CRBN, CREB1, CREB3L2, CREBRF, CREBZF, CREG1, CREM, CRIM1, CRK, CRKL, CRPPA, CRTAM, CRTAP, CRTC3, CSDC2, CSF1R, CSF2RB, CSNK1A1, CSNK1G1, CSPG5, CTNNA1, CTRC, CTSB, CTSV, CUEDC1, CUL1, CUL4A, CUX1, CXCR6, CXorf38, CYFIP2, CYP2R1, CYP4V2, CYRIA, CYSLTR2, DAAM1, DACT3, DBR1, DCAF10, DCAF17, DCAF6, DCBLD1, DCBLD2, DCP1A, DCUN1D3, DCUN1D4, DDC, DDHD1, DDI2, DDIT4, DDIT4L, DDX1, DDX17, DDX20, DDX23, DDX6, DEGS2, DEK, DENND11, DENND1A, DENND1B, DENND4A, DERL1, DESI2, DHRS9, DHTKD1, DHX8, DIAPH1, DIAPH2, DIAPH3, DIP2B, DIPK2B, DIS3L2, DLGAP5, DLST, DMAC2, DMTN, DMXL1, DNAJC10, DNAJC24, DNAJC25, DNAJC28, DNALI1, DNASE1, DNM3, DNMBP, DNTTIP2, DOCK11, DOCK4, DOCK7, DOCK8, DOCK9, DOK6, DPF3, DPM1, DPP3, DPP8, DPYSL2, DRAM2, DRC7, DRC9, DSCC1, DTHD1, DTL, DTWD2, DTX4, DUS3L, DUSP14, DUSP16, DUSP5, DYNC1LI2, DYRK1A, E2F7, E2F8, EAF2, EBF3, ECHDC3, ECPAS, EDEM1, EDEM3, EDN1, EEFSEC, EEIG1, EFCAB14, EFNA1, EFNB1, EGR1, EGR2, EHF, EHHADH, EIF1AX, EIF2AK1, EIF2AK2, EIF2AK3, EIF2B1, EIF4E3, EIF4EBP2, EIF5B, ELAVL1, ELF1, ELF2, ELL2, ELMO2, ELOA, EMB, EMC1, ENAH, ENO1, ENPP1, ENPP4, ENTPD1, ENTPD3, ENTPD4, ENTPD5, ENTPD7, EOMES, EPB41, EPB41L4B, EPB41L5, EPB42, EPM2AIP1, EPS8L1, ERAP1, ERAP2, ERC1, ERCC4, ERGIC2, ERLIN2, ERO1B, ERP27, ERP29, ESPL1, ESR1, ESRP2, ESYT2, ETFA, ETV3, ETV7, EVI2B, EWSR1, EXD2, EXOC2, EXOC6B, EXOC8, EXOG, EXOSC7, EYA3, EZH1, FAABTP, FAF1, FAH, FAM111A, FAM114A1, FAM120C, FAM124A, FAM13A, FAM169A, FAM171B, FAM174A, FAM76A, FAM8A1, FANCD2, FANK1, FAR1, FAR2, FARP2, FASTKD5, FBLIM1, FBLN7, FBXL12, FBXL17, FBXL2, FBXL20, FBXL3, FBXL4, FBXL7, FBXO11, FBXO21, FBXO22, FBXO33, FBXO39, FBXO42, FBXO48, FBXO7, FBXO9, FCHSD2, FECH, FER, FGGY, FHIP2B, FHL1, FILIP1, FILIP1L, FIRRM, FJX1, FKBP15, FLT3, FMO5, FNBP4, FNDC3A, FNIP1, FNIP2, FOCAD, FOS, FOSB, FOSL2, FOXB1, FOXM1, FOXN3, FOXP2, FOXP3, FRA10AC1, FRAS1, FRAT2, FRMD4B, FRMD8, FUBP1, FUNDC2, FURIN, FXR1, FYCO1, FZD6, G3BP2, GABBR2, GABPB2, GABRA1, GADD45G, GALE, GALNT10, GALNT12, GALNT15, GALNT2, GALNT3, GANAB, GAS7, GATA2, GATAD2A, GATB, GBA1, GBE1, GCC2, GCNT4, GCSAML, GDF11, GEMIN2, GEMIN4, GEMIN5, GEMIN7, GEMIN8, GFM1, GFM2, GGA3, GGCX, GHSR, GIMAP8, GINS2, GIPC2, GIT2, GK5, GLCCI1, GLIPR1, GLMP, GLS, GLTPD2, GLUL, GMPS, GNA14, GNA15, GNAQ, GNAZ, GNG10, GNL2, GNPDA1, GNPNAT1, GOLGA3, GOLGA4, GOSR1, GPATCH2, GPATCH4, GPBP1L1, GPC1, GPC2, GPD1, GPD2, GPHB5, GPR152, GPR176, GPR63, GPR82, GPR85, GPRC5C, GPX2, GPX7, GRIN3A, GRIP2, GRK3, GRK5, GRM5, GRPEL2, GRWD1, GSAP, GSDMA, GSDME, GSK3B, GTF2A1, GTF2I, GTPBP8, GXYLT2, GYG2, H6PD, HACE1, HACL1, HADH, HAP1, HAPSTR1, HAUS3, HBEGF, HBS1L, HCLS1, HDAC11, HDAC5, HDAC9, HDGF, HDGFL3, HDIP1, HEATR3, HECA, HEPH, HERC4, HGF, HID1, HIF1AN, HIP1R, HIPK2, HIPK3, HMG20A, HMGB2, HMGB3, HMGCL, HMGCR, HNF4A, HNRNPK, HNRNPU, HOGA1, HOMER1, HOOK3, HPS1, HS1BP3, HS6ST1, HSD17B11, HSPA4, HSPA5, HTR7, HTRA3, HYCC2, HYKK, IARS2, IBA57, ICAM2, ICAM5, ICE2, IDE, IDH2, IER5, IFIH1, IFNAR1, IFNAR2, IFNGR1, IFRD2, IFT25, IFT81, IGF2BP2, IGSF6, IK, IKBIP, IKBKB, IKZF2, IL12RB2, IL13RA1, IL17RB, IL33R, ING5, INPP4A, INPP5A, INSRR, INVS, IP6K1, IPMK, IQCH, IQGAP1, IQSEC2, IRAK4, IRF1, IRF5, IRGC, IRGQ, ISM1, ITCH, ITGA4, ITGA9, ITGAL, ITGAM, ITGB7, ITPK1, ITPR1, ITPRID1, ITPRID2, ITSN2, JAK2, JDP2, JOSD1, JRKL, KAT14, KAT2B, KATNB1, KAZN, KBTBD2, KCNA2, KCNB1, KCNJ13, KCNQ2, KCNQ5, KCNRG, KCNS1, KCTD21, KCTD3, KDM2A, KDM2B, KDM3A, KDM5A, KDM5B, KDM6A, KEL, KHDC4, KIAA0319L, KIAA1958, KIF11, KIF16B, KIF1B, KIF2A, KIF3A, KIF4A, KIF5B, KIF9, KIFC2, KIRREL3, KLB, KLF12, KLF13, KLF3, KLF5, KLHDC1, KLHDC2, KLHL11, KLHL13, KLHL15, KLHL2, KLHL20, KLHL24, KLHL3, KLHL9, KMT2E, KMT5A, KPNA6, KPNB1, KREMEN1, KRT14, KSR1, KYNU, L2HGDH, LAD1, LAMC1, LAMP2, LARP4, LARP6, LASP1, LAX1, LCOR, LCP2, LDHA, LDHD, LDLR, LDLRAD3, LEF1, LENG1, LEPROTL1, LGALSL, LIF, LIMA1, LIMD1, LIMK2, LIN7A, LIPE, LITAF, LMBR1, LMBRD2, LMCD1, LMLN, LMO2, LMOD2, LNX2, LONRF1, LONRF3, LPCAT3, LPP, LRCH1, LRCH4, LRFN2, LRIG2, LRP10, LRP12, LRPAP1, LRRC28, LRRC47, LRRC8C, LRRN3, LRWD1, LSG1, LSM14A, LSM6, LTB4R, LTB4R2, LTBR, LURAP1, LUZP1, LY86, LYN, LYPLA2, LYSMD1, LZTFL1, MAB21L2, MACF1, MADCAM1, MADD, MAGI3, MAN1C1, MAN2A1, MANBA, MANEA, MANEAL, MANSC4, MAP1LC3B, MAP2K6, MAP3K10, MAP3K21, MAP4, MAP4K3, MAPK1, MAPK13, MAPK14, MAPK7, MAPK9, MAPKAPK5, MAPRE1, MAPRE2, MARCHF6, MARCHF7, MARCHF8, MARCKS, MARF1, MARK4, MASP2, MAST2, MBD1, MBD2, MBD5, MBP, MCAM, MCCC1, MCM6, MCMDC2, MCPH1, MCTP2, MDM2, MDM4, ME2, MED1, MED12, MED13, MED16, MED20, MED22, MED28, MEF2A, MEIS1, MEMO1, MEST, METTL21A, METTL25, MEX3C, MFSD1, MFSD6, MGAT5, MGME1, MIA3, MICAL2, MICAL3, MIER1, MINDY1, MIOS, MIPOL1, MIS18A, MITF, MKLN1, MKRN2, MKRN3, MLLT1, MLLT6, MMP15, MMP16, MMP17, MMRN2, MOB1A, MOCS2, MOG, MOGAT2, MON2, MOS, MPP1, MRAS, MRE11, MRM2, MRPL18, MRPL22, MRPL35, MRPL42, MRPS11, MRPS27, MRPS33, MRS2, MRTFA, MSI2, MSN, MSRB3, MTA3, MTARC2, MTCP1, MTDH, MTF1, MTFR1L, MTMR10, MTMR3, MTMR6, MTMR9, MTPAP, MTRES1, MTRR, MTURN, MXD1, MYCBP2, MYCL, MYD88, MYH7, MYL12A, MYO19, MYO1D, MYO1H, MYO5A, N4BP2, N4BP3, NAA30, NAA50, NABP1, NAGA, NAGPA, NANS, NAPA, NARF, NAV3, NBN, NCAPG, NCAPG2, NCOA3, NCSTN, NDEL1, NDFIP2, NDRG1, NECTIN1, NEDD4, NEDD4L, NEK5, NEK9, NEU1, NEURL1, NFATC2IP, NFATC3, NFE2L1, NFKBIB, NFU1, NFXL1, NHLRC3, NHSL2, NIBAN1, NID1, NKTR, NLK, NME4, NMNAT1, NNT, NOC3L, NOD2, NOL11, NOL4L, NPC1, NPTXR, NPY, NR4A3, NR6A1, NRDE2, NRF1, NRP2, NSD1, NSD2, NSD3, NT5C2, NUAK2, NUB1, NUCKS1, NUDT12, NUDT16, NUDT3, NUDT6, NUDT7, NUFIP2, NUMA1, NUP214, NUP43, NUP58, NWD2, NXPE3, OCRL, OGA, OGFRL1, OPA1, OPHN1, OPTN, ORAI2, ORC1, ORC5, OSBPL9, OSGEPL1, OSMR, OTUB2, OTUD3, OTUD4, OTUD5, OTUD7B, P2RX7, P2RY1, P2RY13, P4HA3, PABPN1, PADI2, PAFAH1B1, PAG1, PAICS, PALM2AKAP2, PAMR1, PANK3, PAPOLG, PAPSS1, PAQR3, PAQR8, PARM1, PARP3, PARP4, PARP8, PARP9, PARPBP, PAXBP1, PBX2, PBX3, PCCA, PCDHAC2, PCGF2, PCMTD1, PCNA, PCSK1, PCSK6, PCYT1B, PDCD1, PDCD10, PDCD6IP, PDE12, PDE2A, PDE3B, PDE4DIP, PDE5A, PDGFA, PDIA5, PDIK1L, PDK2, PDLIM5, PDLIM7, PDP1, PDPR, PDXK, PDXP, PDZD8, PEAK1, PFKFB1, PFKFB4, PGK1, PGLYRP1, PGM2L1, PGRMC1, PHACTR2, PHF10, PHF12, PHF6, PHLPP2, PI4KB, PIBF1, PIGL, PIGQ, PIGT, PIK3AP1, PIK3CA, PIK3CB, PIK3CD, PIK3IP1, PIK3R4, PIK3R5, PINK1, PIP4P1, PIP5K1A, PIP5K1C, PITPNA, PITPNM3, PIWIL4, PKN2, PKNOX1, PLA2G4B, PLAUR, PLBD1, PLBD2, PLCB1, PLCB4, PLCG2, PLCL1, PLCL2, PLD1, PLEKHA1, PLEKHA3, PLEKHA7, PLEKHA8, PLEKHG3, PLEKHG6, PLEKHH1, PLEKHO1, PLIN4, PLIN5, PLK3, PLK4, PLPP5, PLXNA1, PLXNC1, PM20D2, PML, PNISR, PNPT1, POGLUT1, POGZ, POLD3, POLK, POLR1A, POLR1G, POLR2M, POMT2, POP5, POSTN, PP2D1, PPARA, PPARD, PPIF, PPIG, PPIL2, PPM1E, PPM1K, PPP1R12A, PPP1R12C, PPP1R15B, PPP1R1B, PPP1R3B, PPP1R9A, PPP2R5A, PPP4C, PPP4R2, PPP4R3A, PPP4R3B, PPT1, PPTC7, PRDM10, PREP, PREX1, PRKAB1, PRKAB2, PRKAG2, PRKCD, PRKCI, PRKG1, PRKX, PRMT3, PRPH, PRR11, PRR14L, PRRC1, PRRC2B, PRRG4, PRSS12, PRSS55, PSD3, PSEN1, PSMB2, PSMB9, PSRC1, PTAFR, PTBP3, PTCHD3, PTGIR, PTGR3, PTGS2, PTK2, PTPN4, PTPN7, PTPN9, PTPRE, PTPRG, PTPRJ, PTPRM, PTPRO, PTTG1IP, PUM2, PUS10, PUS7L, PWP1, PWWP2A, PXK, PXN, PYGO1, PYROXD1, QARS1, QDPR, QPCT, RAB11A, RAB11FIP2, RAB11FIP4, RAB11FIP5, RAB15, RAB18, RAB20, RAB23, RAB27B, RAB29, RAB39B, RAB3GAP2, RAB3IL1, RAB43, RAB5IF, RAB6B, RAB8A, RABGAP1L, RALB, RALGAPA1, RALGAPA2, RALGAPB, RANBP10, RANBP2, RASA2, RASAL3, RASD1, RASGRP1, RASGRP3, RASSF2, RASSF4, RASSF5, RAVER2, RB1CC1, RBAK, RBBP5, RBKS, RBL1, RBM15, RBM25, RBM26, RBM41, RBM8A, RBMS1, RBSN, RC3H1, RC3H2, RECQL, REEP1, RET, RETSAT, REXO2, RFWD3, RFX5, RFX7, RGMB, RGS17, RGS2, RGS20, RGS8, RHAG, RHBDD1, RHBDF1, RHOBTB1, RHOH, RHOU, RIC1, RIC8B, RICTOR, RILPL1, RILPL2, RIMOC1, RIMS2, RIMS3, RIOX2, RIPK1, RLBP1, RNASE4, RNF10, RNF111, RNF114, RNF138, RNF139, RNF144B, RNF145, RNF149, RNF150, RNF169, RNF19A, RNF2, RNF20, RNF212B, RNF34, RNF4, RNF40, RNF44, RNF5, RNF6, RNF7, RNPC3, ROCK1, RORA, RPAP3, RPF2, RPGRIP1L, RPL7L1, RPRD1A, RPS24, RPS6KA2, RPS6KA3, RPSA, RPUSD4, RSBN1, RSF1, RSPO2, RTN4R, RUFY3, RUNX1, RWDD3, RXFP2, RXFP4, SAMD12, SAMD8, SAP30, SAP30L, SARNP, SART3, SASS6, SBF2, SBNO1, SBNO2, SBSPON, SCAF11, SCAF4, SCAPER, SCARB2, SCLT1, SCLY, SCML4, SCRG1, SCUBE1, SDAD1, SDC3, SDCCAG8, SDS, SEC22A, SEC22B, SEC24D, SECISBP2, SECISBP2L, SELENBP1, SELENOI, SELP, SEMA3B, SEMA4C, SENP2, SENP8, SEPTIN2, SEPTIN6, SEPTIN8, SERAC1, SERINC3, SERPINB1, SERPINB6, SERPINB9, SESN1, SESN3, SESTD1, SETD7, SETDB1, SF3A1, SF3A3, SF3B1, SFXN1, SFXN3, SGPL1, SGPP2, SH2B3, SH2D2A, SH3KBP1, SH3RF1, SHANK2, SHC1, SHPRH, SHROOM4, SIGMAR1, SIKE1, SIN3A, SIRPB2, SIRT1, SIRT6, SKA3, SKOR1, SLAIN2, SLAMF9, SLC10A1, SLC10A3, SLC10A7, SLC12A2, SLC12A5, SLC12A6, SLC12A9, SLC15A4, SLC16A7, SLC17A2, SLC17A5, SLC20A2, SLC22A13, SLC22A23, SLC24A3, SLC24A4, SLC25A1, SLC25A11, SLC25A15, SLC25A27, SLC25A36, SLC25A38, SLC25A39, SLC25A40, SLC25A43, SLC25A53, SLC26A6, SLC27A5, SLC2A12, SLC2A4, SLC30A6, SLC31A1, SLC35B1, SLC35C1, SLC35E1, SLC35E2B, SLC35F5, SLC36A1, SLC36A3, SLC36A4, SLC37A2, SLC37A3, SLC38A12, SLC38A2, SLC38A7, SLC39A11, SLC39A7, SLC39A9, SLC41A1, SLC44A1, SLC44A5, SLC45A2, SLC45A4, SLC46A2, SLC46A3, SLC49A4, SLC4A1, SLC4A1AP, SLC4A7, SLC4A8, SLC5A3, SLC6A20, SLC71A2, SLC7A11, SLC9A3, SLMAP, SLTM, SMAD2, SMAD3, SMAD5, SMAD9, SMARCA2, SMARCA4, SMARCAD1, SMARCC1, SMARCD1, SMG6, SMG7, SMIM32, SMPD4, SNAP29, SNAPC1, SNAPC3, SNCB, SNTB1, SNUPN, SNX10, SNX12, SNX13, SNX9, SOCS1, SOCS6, SOCS7, SON, SORBS1, SORCS2, SOS2, SOWAHA, SOWAHD, SOX6, SP1, SPAG9, SPART, SPATA1, SPATA2, SPATA6, SPATS2, SPECC1, SPG11, SPI1, SPINDOC, SPMIP8, SPNS2, SPNS3, SPRING1, SPRTN, SPRY1, SPRY2, SPTB, SPTLC1, SPTLC2, SRC, SRCIN1, SREK1IP1, SRP72, SRPK2, SRPRA, SRSF3, SRSF7, SS18, SSBP2, SSC4D, SSR1, SSX2IP, ST6GALNAC4, ST7L, ST8SIA1, STAC2, STAM2, STARD4, STARD8, STAT1, STAT5B, STEAP3, STEAP4, STK10, STK17A, STK26, STK3, STK4, STN1, STRADA, STRADB, STRN, STT3B, STX17, STX3, STX8, SUMF2, SURF6, SUSD1, SUSD6, SV2A, SYF2, SYN3, SYNJ2BP, SYNPO, SYNRG, SYPL2, SYT11, SYTL4, TAB3, TAF2, TAF9, TAFA2, TANGO6, TAOK1, TARBP2, TASL, TASOR, TBC1D2, TBC1D2B, TBC1D8, TBC1D9B, TBCK, TBKBP1, TBXA2R, TCF7, TCIRG1, TCOF1, TCP11L1, TEAD3, TECPR1, TEK, TENT5C, TERB1, TERF2, TESC, TESPA1, TET3, TEX2, TEX264, TEX38, TFE3, TFEC, TFG, TGDS, TGFBI, TGFBR2, TGFBR3, TGS1, THAP2, THAP3, THAP5, THAP9, THNSL1, THRB, THRSP, THSD7B, THTPA, TIAL1, TIGD2, TIGIT, TIMELESS, TINF2, TIRAP, TLDC2, TLE3, TLE4, TLK2, TLNRD1, TLR3, TLR4, TM4SF20, TM9SF4, TMBIM6, TMC1, TMCC1, TMCC2, TMCO1, TMED5, TMED7, TMEM109, TMEM127, TMEM131L, TMEM134, TMEM135, TMEM140, TMEM154, TMEM184C, TMEM186, TMEM232, TMEM248, TMEM254, TMEM255A, TMEM260, TMEM40, TMEM43, TMEM47, TMEM50B, TMEM52B, TMEM54, TMEM64, TMEM67, TMEM68, TMEM87A, TMLHE, TMPPE, TMPRSS11E, TMTC2, TMTC3, TMX4, TNFRSF19, TNFRSF1A, TNFSF13B, TNFSF15, TNIK, TNPO3, TNR, TOB2, TOP2B, TOR1AIP1, TOR1AIP2, TOX, TP53BP2, TP53INP1, TP73, TPI1, TPM4, TPPP, TPST1, TRAF6, TRAK1, TRAK2, TRAPPC6B, TRAPPC8, TRAT1, TRIM13, TRIM14, TRIM25, TRIM26, TRIM35, TRIM37, TRIM41, TRIM56, TRIM58, TRIM72, TRIM8, TRIP11, TRMO, TRMT1L, TRMT44, TRPC4AP, TRPC5, TRPM2, TRPV3, TSGA10, TSPAN3, TSR1, TSTD2, TTC31, TTC33, TTC39C, TTLL11, TTLL9, TTPAL, TTYH2, TUBA8, TUT7, TWNK, TWSG1, TXK, TXLNB, TXLNG, TXN2, TXNDC11, TXNRD1, TYW5, U2AF1L4, UAP1, UBA6, UBAP2, UBASH3B, UBC, UBE2D3, UBE2O, UBE2V2, UBE2W, UBE2Z, UBE3A, UBE3C, UBN1, UBXN11, UBXN8, UFM1, UGGT1, UNC45B, UNC5C, UNG, UNK, UQCRFS1, URI1, UROS, USHBP1, USO1, USP13, USP2, USP25, USP38, USP44, USP47, USP6NL, USP8, UST, UTRN, VAPA, VASH2, VAT1, VAV1, VAV2, VAV3, VCAN, VCPIP1, VDAC1, VEZF1, VEZT, VKORC1, VLDLR, VMP1, VPS13B, VPS13D, VPS26B, VPS26C, VPS37C, VPS52, VPS54, VRK1, VRK2, VRK3, VSTM5, VTI1B, VXN, WAC, WARS2, WASHC3, WASHC4, WDFY1, WDR3, WDR33, WDR41, WDR48, WDR70, WDR75, WDR77, WDR82, WDR91, WIPF2, WNK1, WNT2B, WNT8B, WNT9B, WRN, WSB1, WSB2, WSCD1, WWC2, XKR6, XKR8, XKRX, XPA, XPC, XPO5, XPO7, XPOT, XPR1, YAF2, YEATS2, YPEL2, YWHAB, YY1, ZBED8, ZBTB16, ZBTB18, ZBTB22, ZBTB34, ZBTB37, ZBTB41, ZBTB44, ZBTB47, ZBTB6, ZBTB7C, ZC2HC1B, ZC3H12C, ZC3HAV1, ZC3HC1, ZCCHC2, ZDHHC15, ZDHHC3, ZDHHC5, ZDHHC9, ZFAT, ZFC3H1, ZFP30, ZFP36L1, ZFPM2, ZFYVE16, ZFYVE26, ZFYVE28, ZHX1, ZHX2, ZMYM2, ZNF143, ZNF146, ZNF18, ZNF207, ZNF22, ZNF236, ZNF24, ZNF260, ZNF287, ZNF319, ZNF322, ZNF362, ZNF395, ZNF404, ZNF41, ZNF503, ZNF512B, ZNF516, ZNF526, ZNF579, ZNF609, ZNF672, ZNF691, ZNF7, ZNF710, ZNF740, ZNF784, ZNF789, ZNF793, ZNF821, ZNF831, ZNRF2, ZNRF3, ZSCAN12, ZSWIM1, ZSWIM5, ZZEF1, ZZZ3

Column: mmc11.xlsx-Sheet1-Unnamed_2
Caption: associated with signal transduction, metabolic process, immune responses, and cellular processes (Figure 6C and **Table S10**)  Table S10. The molecules of significant modules and their functional enrichments, related to Figure 6
Genes (51): AKT1S1, ARRDC2, ATOSB, CCL3L1, CD69, CXCL2, CXCL8, DHRS7B, DUSP1, DYNLT4, DYRK3, E2F2, EGR1, EGR2, EPB42, FAM50B, FHDC1, FOS, GZMA, HIC1, HMBS, HSPB1, IER3, IL1R2, LTF, LYL1, MMP8, MS4A8, NPRL3, OSM, PER1, PLAU, PLK3, PPP1R15A, PTGS2, RAD23A, RETN, RGS1, RHOB, S100A12, S100A8, SGK1, SLC22A23, SLC25A37, SLC4A1, SPP1, TAL1, TMCC2, TNFSF9, TRIM10, UBALD1

Column: mmc9.xlsx-Sheet1-Unnamed_1
Caption: significant time-series feature in PCGs, lncRNA, miRNA, and metabolite (Figures 4 and S6, and **Table S8**)  Table S8. Molecules involved in the significant profiles by time-series analysis, related to Figure 4
Genes (320): ABCA1, ABCC1, ABCC10, ABCG1, ABRA, ACSM3, ADAM19, ADAMTSL4, ADARB2, ADCY4, ADCY7, ADGRG3, ADORA1, AGRN, AK5, AMELY, AMHR2, ANGPTL2, ANGPTL7, AOX1, AP2A1, ARAP3, ARHGAP32, ARHGEF11, ARID3B, ARL14, ARMH2, ASAP3, ATF3, ATG2A, ATN1, ATP6V1G2, B3GALT2, BATF2, BAZ2A, BCL3, BICRA, BOD1L1, C11orf42, C5AR2, CACNG1, CAMK1D, CAMKK1, CASP7, CASZ1, CBLN3, CCIN, CCL16, CCL8, CCN1, CDHR5, CDK18, CDX4, CEBPB, CEP43, CFAP45, CHD3, CHRM5, CHRNB2, CHST15, CIC, CLCN6, CLEC3B, CLPTM1, CMIP, CMPK2, CNOT3, COL17A1, COL27A1, CORO6, CREBBP, CSF1, CSF2RB, CSF3R, CSPG5, CSRP2, DBN1, DHX34, DIO1, DKK3, DLGAP4, DLK2, DNAH6, DNAJB13, DOCK6, DYSF, ECE1, EDN1, ELF4, EMC1, EP400, ETS1, ETV7, F2RL2, FABP6, FAM168A, FAM193A, FAM20C, FARP1, FCHSD2, FHIP1B, FLNB, FLT1, FOXK1, FOXS1, FRAS1, FRMD4A, FURIN, GAA, GAB2, GAS7, GATAD2B, GCNT7, GDI1, GDPD3, GNRH1, GPR151, GPR3, GRPR, GSC, GSS, GTPBP1, HDAC6, HIVEP1, HLX, HOXA7, HPCAL1, HPX, HSD11B2, HSPB3, IL12A, IL22RA2, IL23A, IL33, IL4R, INSL3, IQSEC1, IRF7, ISG15, ISM1, ITIH2, JCAD, KCNB1, KCNIP2, KCNJ9, KCNK9, KCNS1, KDM6B, KLHL35, LENG8, LHFPL3, LIF, LMOD2, LRIT3, LRRC71, MAP3K9, MATN2, MBD6, MED12, MED25, MEF2D, MEGF8, MLXIP, MMP25, MNT, MOGAT2, MS4A7, MTA1, MX1, MXD1, MYBPC3, MYBPH, MYO9B, NAGK, NCOR2, NECTIN1, NFAM1, NFILZ, NHSL2, NLGN3, NLRC5, NME9, NMT1, NR1I2, NTN1, NUAK1, NUMA1, NUP188, NUP210, NYX, OBSCN, OGN, OLFM2, OR1D5, OSMR, PACS1, PADI4, PAN2, PAPLN, PDC, PDE2A, PDE6A, PEX11G, PFKFB3, PIEZO1, PIK3C2B, PITPNA, PKD1, PPARGC1B, PPRC1, PRKCG, PRKD2, PRMT2IP, PROCA1, PRRC2A, PRRC2B, PRSS58, PRTN3, PTK2B, PTPRM, PTRH2, PTX4, PYGM, QSOX2, RAD54L2, RAP1GAP2, RARA, RARRES1, RASGEF1A, RASGRP4, RASIP1, RCOR2, RCVRN, RDH16, RELT, REM2, RHBDF2, RIN3, RRH, RS1, RTL5, RXFP4, RXRA, S100G, SAMD4B, SARM1, SDC3, SEC14L1, SEC16A, SEMA4A, SEPTIN12, SH2D3C, SH3PXD2A, SH3PXD2B, SIK3, SLC12A7, SLC16A2, SLC1A2, SLC25A22, SLC29A3, SLC36A1, SLC38A12, SLC39A2, SLC45A1, SLC51A, SLC9A8, SLCO4A1, SMAP2, SMG9, SNAI1, SPAG4, SPATA46, SPINK8, SPTBN5, SRRM2, STK40, SULF2, TBX6, TCF20, TENT4A, TEX26, TGFB1, TGFB3, TICAM1, TMEM127, TMEM178B, TMEM247, TMEM45B, TMEM94, TMPRSS12, TMPRSS3, TMPRSS6, TMTC1, TNRC18, TNRC6B, TNRC6C, TP53TG5, TSC2, TSKS, TTYH3, ULK1, UNC13D, USP35, VDR, WAS, WNT11, WNT16, XCR1, XPO6, XRRA1, XYLT1, ZBP1, ZC2HC1C, ZFP36, ZMIZ1, ZMIZ2, ZNF609, ZNFX1, ZSWIM4, ZYX

Column: mmc9.xlsx-Sheet1-Unnamed_3
Genes (161): ABCG5, ABL2, ACE, ACKR4, ACTN4, ADAM20, ADCY5, AGTPBP1, AMER2, AMZ1, ANGPTL1, ANKAR, ANKRD53, APBB1IP, ASCL4, ASPM, ASPN, BCL11A, BCL9L, BOC, BPIFB4, BTN2A2, C17orf78, C2orf66, CBX5, CCL2, CCNP, CDC7, CDH6, CDO1, CEP162, CERCAM, CFTR, CIMIP7, CMYA5, COL26A1, CXCL10, CYFIP2, CYP11A1, DNAH11, DRD4, DUOX2, EFCAB8, EFEMP1, ERMP1, ETV6, F3, FAF2, FAM209B, FAM222B, FAM234B, FBXO24, FCRL4, FOXA3, FOXB1, FRMD5, FRMD7, FUS, FZD4, FZD5, GABBR1, GAL3ST3, GAREM1, GARIN3, GATAD2A, GPR63, GREB1L, GRHL3, GSDME, HNF4A, HUWE1, ICA1L, IGSF1, IQCC, IRS1, KCTD20, KIAA1217, LCA5L, LOXL1, LRRC18, LRRC19, LRRD1, LSMEM2, LYPD3, MAP7D2, MLXIPL, MPDZ, MYBPHL, MYL2, NAA60, NFATC1, NPY2R, NRIP2, NUP88, OAZ3, P2RY14, P2RY8, PALM2AKAP2, PALMD, PALS2, PAX5, PDCD1LG2, PDPK1, PHC2, PHYHD1, PKLR, PLA2G2D, PLAC8L1, PLXNB1, POLA1, PROX1, PROX2, PTGS2, PXT1, RAP1GAP, RAVER2, RCAN2, REXO2, RFLNA, RGS20, RHEX, RHOV, RXFP2, SACK1C, SCN4A, SERINC5, SHD, SLC10A1, SLC12A1, SLC4A9, SLC5A4, SMARCD1, SOX5, SPARCL1, SPEF2, SPMIP2, SPON1, SRSF12, SVOPL, SYCE2, SYNC, TENT5B, TFRC, TGFBR3, TIGAR, TMEM163, TMEM87B, TMPRSS11D, TOPAZ1, TRERF1, TRPC5, TRPM4, TSSK6, UPF3B, USP27X, YLPM1, ZBTB8A, ZNF471, ZNF502, ZNF503, ZSWIM2

Column: mmc9.xlsx-Sheet1-Unnamed_5
Genes (172): A2M, ABI2, ACKR1, ACTA2, ADAMTS19, ADGRF4, AIG1, ANGPT1, ANKRD6, ANXA9, AVPI1, BNIP3L, C1orf21, C1orf54, CAPN5, CD1E, CD36, CEBPA, CFAP95, CIART, CIDEB, CKB, CLEC12B, CLEC1B, CLEC5A, CLMP, CLU, CLYBL, CMTM2, CNKSR2, CNKSR3, COLEC10, CREG1, CTH, CYP27A1, DCLK1, DOK5, DRC1, DRC10, ENDOD1, ESAM, EXOC3L4, F2RL3, FABP4, FBXL3, FGFBP3, FGFR1, FHL1, GALNT15, GAPT, GASK1B, GJA4, GNAZ, GUCY1A1, GUCY1B1, HABP4, HDC, HEPH, HNMT, HTR2A, IFNE, IRAG1, ITGB3, ITGB8, KCNE3, KDR, LDHA, LGALSL, LGR4, LHFPL2, LIPH, LRRC4B, LZTS2, MAP3K7CL, MBNL2, MEIS1, MFSD2B, MGLL, MGP, MYLK, MYOM1, NBEA, NECAB3, NEO1, NFE2L2, NODAL, NPTX1, NQO1, NR1H3, NRGN, NT5C3B, P2RY1, PAK3, PARVB, PATE3, PBX1, PCP4L1, PCSK2, PDLIM1, PHLDA2, PITHD1, PKD1L2, PKIG, PLBD1, PLEK, PPM1J, PPP1R14A, PRDX6, PRKAA2, PRKG1, PROS1, PRXL2A, PTGES3L, PTPRQ, RAB27B, RAB38, RASL11B, REEP2, REPS2, RGS18, RHOU, RNASE4, RND2, RNF152, RPS6KA6, RSU1, SEC22B, SELP, SERPINB6, SERPINE1, SH3BGR, SH3BGRL2, SHROOM4, SKP1, SLC14A2, SLC60A1, SLC6A4, SLFN14, SMOX, SMPDL3A, SORT1, SPA17, SPIRE2, SSH3, STK32B, STOX1, SYDE2, SYNGR1, SYTL4, TAGLN, TFPI, TG, TGFB1I1, TGFB2, TIMP3, TMEM205, TMOD2, TOM1L1, TPD52L1, TPM1, TPM4, TREML1, TSPAN9, TUBA4A, TWF1, TYRO3, VDAC1, VPREB1, WFDC1, WTIP, XIRP2, ZFPM2

Column: mmc9.xlsx-Sheet1-Unnamed_7
Genes (141): ADCY1, ADGRF3, ADGRG1, ADRB1, AMPH, ASMT, B3GNT7, BBOF1, BLK, BORCS6, BTG4, C17orf113, C1orf105, CA5B, CARMIL3, CASKIN2, CATSPERG, CCN6, CD8A, CDC42BPG, CDH24, CIITA, CIMAP1A, CPB2, CRIP3, CRTC1, DBF4B, DCAF16, DCN, DDIT4L, DMD, DNMT3B, DPF3, DPPA5, DTX1, ECM2, EPAS1, EPX, EWSR1, FAM110A, FAM131C, FAM184A, FSCN1, FZD9, GALNS, GAPDH, GFOD1, GHR, GHRL, GOLGA7B, GPR152, GPR37, HCN3, HHIPL2, HID1, HIGD1C, HRH2, IFNG, IFT140, IL12RB2, ILDR1, INCENP, INPP5B, INSRR, ITGA1, ITPR3, KIF26A, KIF3A, KLRG1, KRT85, LCN8, LONRF2, LTBP4, LYRM9, MAP4, MDK, MEAK7, MIPOL1, MKRN2OS, MSS51, NINL, NME8, NOP14, NOS2, NTRK1, OASL, OLAH, OTOP2, PABPC1L, PADI6, PELP1, PGLYRP2, PRDM16, PRSS51, PTGIS, PTH1R, QRFP, RAE1, RASL10B, RAX2, RECK, RIBC1, RIMS3, RSPO2, RXFP1, SCAP, SCUBE1, SEMA6D, SERPINC1, SIX5, SKOR1, SLC10A4, SLC23A1, SLC24A5, SLC3A1, SLC9A5, SOX8, SPAG11B, SPNS3, ST3GAL5, STAC2, SYNPO, SYT8, TBX21, TFAP2E, TM7SF2, TMEM107, TMPRSS13, TRIM2, TTC16, TXK, UBD, ZBTB16, ZCWPW1, ZKSCAN8, ZNF318, ZNF398, ZNF446, ZNF462, ZNF550, ZNF683

Column: mmc9.xlsx-Sheet1-Unnamed_9
Genes (122): A3GALT2, ABTB2, AGXT, AHSP, ALAS2, ANKRD2, ARHGAP23, ASTL, ATG9B, ATP6V1C2, BEGAIN, BRME1, BRSK2, BTBD19, BUB1, C1QTNF12, CACNA1I, CCDC106, CCDC136, CCNF, CEP131, CFAP46, CHLSN, CLDN3, COL3A1, CRIP2, CTLA4, DENND6B, DNAJC17, DPEP1, DRC4, DUSP8, DYNLT4, E2F7, EGR1, EGR2, EGR3, ELN, EPOP, ETNK2, FAM117A, FGFR3, FJX1, FOXM1, FRS3, FSCN2, GGT5, GP2, GPC1, GPER1, GTSE1, HBB, HJURP, HMGB3, HMMR, HOMER1, HOXB4, HS6ST3, IL17B, IL21, KCNC3, KCNH2, KCNQ2, KIF18B, KIFC1, KIFC2, KREMEN2, L1CAM, LAMB3, MAL, MAN2C1, MAPK8IP2, MICAL2, MORN1, MRM2, MRPL55, MYBL2, MYBPC2, NDC80, NOXO1, NPHP4, NPRL3, NRXN2, NYAP1, OPRL1, OVOL3, P2RX2, PAMR1, PDGFA, PIF1, PLCH2, PRM2, PTP4A3, RAC3, RAPGEF3, RNF224, RPUSD1, SACK1G, SCAF1, SCART1, SLC35A4, SLC6A3, SMIM33, SOX13, SP6, SPACA4, SPAG5, SRPK3, TAS2R9, TLCD4, TMEM151B, TMEM278, TONSL, TPPP, TREX2, TRIM54, TSPAN11, VAV2, VAX2, VSTM2B, WDR90, WFIKKN1

Column: mmc9.xlsx-Sheet1-Unnamed_11
Genes (101): ABTB3, ADIPOR2, ADSS1, AFMID, APLP1, ATG13, ATP8B3, B4GALT6, BSPH1, C4BPB, C6orf52, CARMIL2, CCDC158, CDKN3, CENPA, CENPE, CENPK, CNFN, COBLL1, COG5, COLEC11, COX7A1, CRYGS, CXCR5, CXorf65, DNAJB9, DNAL4, DNER, E2F8, EBF1, EDNRA, ERICH6, EVC, F12, FAM221B, FANCA, FCRL3, FOXI2, GALNT18, GBP2, GMIP, GPR39, GSTA4, HBEGF, HCRTR1, HIPK4, HOXB3, HS3ST1, IFITM5, IP6K3, IQANK1, KANK2, KIAA1549, KIF18A, KIF5A, KLF11, LAMB2, LHX2, LY6L, MKS1, MOXD1, MTSS1, NEU4, NPAS1, NPR2, NR4A3, NRIP3, NUP62CL, PACSIN1, PALD1, PALLD, PCSK9, PLEKHG1, PNP, POLQ, POU6F2, PSD2, PTPRG, PTPRS, RAPGEF4, RIMS1, RUNX3, SAMD9, SAPCD2, SEMA6A, SGK1, SLC25A34, SLC4A11, SLC4A4, SMPD4, SPATC1, SPRED2, TBX10, TMEM253, TNNI3, TNXB, TROAP, TSPAN4, TTC36, TUB, ZNF662
